Paper: PMC12281969
Gene lists read by software from the paper's tables and supplementary files (Rummagene). Names were converted to human gene symbols, whatever the organism studied; row order is not kept.

Column: mmc2.xlsx-Pan_cancer_panel_-_PN-Baits_targeting_all_exons
Genes (199): KEL, ZFHX3, ARAF, SMARCB1, PALB2, CHD3, BARD1, MSH3, HLA-C, POT1, BTG2, EP300, DICER1, SMAD2, TCF7L2, CHD4, KMT2C, FGFR2, PPM1D, GPS2, NKX3-1, FGFR3, FOXA1, KDM6A, BAP1, ALB, CTCF, MTOR, STAG2, CASP8, NTRK1, CDKN1A, SDHC, FH, CDC27, CSDE1, RBM10, TSC2, TAF1, MED12, PMS1, HLA-A, HGF, ERBB2, JAK1, IRF2, MLH3, SOX9, KEAP1, SMARCA1, RAD52, RPL5, SPTA1, ATR, NF2, SMAD4, ERCC3, PIK3CA, MAP2K4, NOTCH2, CYLD, RECQL4, NF1, EGFR, CD274, APC, ASXL1, TGFBR2, MUTYH, PTCH1, CDKN1B, PRSS1, PMS2, CDKN2C, GREM1, SMARCA4, PIK3R1, USP9X, PBRM1, VHL, RET, KMT2D, PTEN, KMT2B, MITF, PLCG1, ARHGAP35, TLR4, MAP3K1, ASXL2, GABRA6, FBXW7, MRE11, ERCC4, DNMT3A, ZMYM3, LATS1, RAD50, RASA1, ALK, JAK2, TCF12, CD70, ACVR1B, KMT2A, AXIN1, IL6ST, H3-5, AMER1, FANCM, PAX5, FANCC, STK11, RAD51, LATS2, RAD51C, DDX3X, BMPR1A, COL5A1, TBX3, NOTCH1, SMC1A, SMC3, EPCAM, RAD51B, RNF43, ESR1, CREBBP, SDHA, AR, CDKN2A, RAD21, PIK3CG, POLQ, MET, FAT1, LZTR1, PSIP1, PHOX2B, GATA3, PLCB4, FANCA, TBL1XR1, CHEK1, GNA13, CIC, TP53, MLH1, ARID5B, GNAS, BRCA2, B2M, BRCA1, MSH2, HLA-B, TSC1, FUBP1, PRKAR1A, PDCD1, RAD51D, SPEN, ATM, PDGFRA, ZMYM2, WT1, BLM, CDH1, POLD1, NTRK3, ELF3, AXIN2, SDHB, BRIP1, FGFR1, NBN, ERCC2, CDK12, MSH6, RB1, EPHA3, TRAF3, KDM5C, MGA, CYSLTR2, MEN1, MAP2K1, SETD2, SDHD, NCOR1, CHD1, RECQL, ARID2, EZH2, ATRX, CHEK2, ARID1A, KIT, CTNNB1, H1-4

Column: mmc2.xlsx-Pan_cancer_panel_-_PN-Baits_targeting_hotspot
Genes (147): EIF4A2, MAP2K2, H3C10, PGR, ANKRD11, SPRED1, RPS6KA4, KDR, ACVR2A, LYN, TP63, CUL3, IGF1R, RHEB, ARID1B, IRS2, GTF2I, PPP6C, KNSTRN, NUP93, BCL6, BRD4, ACVR1, SPOP, MYOD1, NSD1, BCL2L11, GNAQ, TRAF7, XPO1, MST1, CBFB, EPAS1, SMARCD1, H1-2, INPPL1, ETV6, CARD11, PIM1, FOXL2, SUZ12, CBL, PRDM14, PTPRS, PIK3CD, PIK3R2, FLT3, PPP4R2, CCND1, SDHAF2, MYC, CDK4, NCOA3, CEBPA, CRLF2, H3C2, ERRFI1, FOXP1, EPHA7, DNMT1, CCNQ, PDPK1, WHR1, SMAD3, RHOA, SRSF2, SMO, PTPN11, DNAJB1, RUNX1, SOS1, SOCS1, MYCN, POLE, H3C3, DAXX, CTLA4, AKT2, TET1, IRF4, DNMT3B, ERBB4, FOXO1, RXRA, ERG, AKT1, RIT1, PARP1, RARA, IDH1, BRAF, AXL, EIF1AX, SESN2, NRAS, TCF3, TNFRSF14, KLF4, AKT3, PTPRD, GATA2, MDC1, GLI1, PPP2R1A, RAC1, BCOR, RICTOR, IKZF1, TGFBR1, RRAS2, SF3B1, GSK3B, MYD88, H3-3A, DIS3, PAK5, IDH2, FGFR4, MEF2B, HRAS, JUN, PLK2, RPTOR, CDK6, U2AF1, CCND3, KRAS, BCL2, HNF1A, PTPRT, RAF1, RPL22, MAX, PREX2, MAP3K13, CD79B, MAPK1, EPHB1, PIK3CB, NFE2L2, SOX17, ERBB3, TET2, BCL10, PRKCI, STAT3, GNA11

Column: mmc2.xlsx-Pan_cancer_panel_-_PN-Baits_targeting_introns_for_detection_of_structural_rearrangements
Genes (19): TMPRSS2, ROS1, FGFR2, FGFR3, ERG, PDGFRB, ALK, KIT, EGFR, ADGRG6, FGFR1, TERT, ETV6, PDGFRA, NTRK3, EWSR1, NTRK1, RET, BRAF

Column: mmc2.xlsx-Pan_cancer_panel_-_PN-Baits_targeting_the_entire_gene-body
Genes (9): AR, ATM, PTEN, CD274, BRCA1, TP53, CDK12, BRCA2, RB1

Column: mmc2.xlsx-Pan_cancer_panel_-_PN-Baits_targeting_pharmacogenomic_SNPs
Genes (9): TPMT, NQO1, DPYD, COMT, CYP2D6, FGFR4, UGT1A1, HSD3B1, HOXB13

Column: mmc2.xlsx-Pan_cancer_panel_-_PN-Extra_baits_upstream_and_downstream_of_the_gene_body_to_increase_CNV_calling_sensitivity
Genes (84): CDKN2B, PDGFRA, SMARCB1, LRP1B, CHEK2, AXIN1, SMAD4, NF2, ARID1A, KMT2C, MDM2, AKT2, FBXW7, NTRK1, JUN, KIT, MEN1, VHL, APC, MYCL, CDK4, TSC2, MSH2, NCOA3, MYCN, FANCD2, PDE4D, RAF1, FGFR1, CDKN2C, BRCA2, NF1, PIK3R1, WWOX, FOXA1, TP53, MDM4, CCND1, FLT4, STK11, FLT3, MITF, CCNE1, CDK12, MLH1, KRAS, MAP2K4, CHD1, AMER1, PPM1D, FANCA, ZBTB16, ALK, KDM6A, MCL1, NKX3-1, AR, ATM, MET, EGFR, MYC, PIK3CA, PRKN, BRCA1, WT1, TSC1, PBRM1, SKP2, SUFU, DROSHA, INTS4, PTEN, IGF1R, SOX2, GPC3, CSMD1, PAX5, CD274, FANCC, CDKN2A, ERBB2, TERT, APOBEC3B, RB1
